Paper: PMC10538366
Source: Rummagene, which extracts columns of genes from supplementary tables. Genes are given as human symbols even where the study used another organism, and not in the table's order.

Column: can-22-3113_suppl.data_1_suppsd1.xlsx-MSIGDBHALLMARK_FP_TN-Genes
Caption: Contains 1. significantly differentially expressed genes between eTN and eFP ("FP_TN"), 2. significantly differentially expressed genes between eTN and eTP ("TP_TN"), 3. the pathway overrepresentations for 2-3. ("Reactome_table_FP_TN", "Reactome_table_TP_TN", "MSIGDBHALLMARK_TP_TN", "MSIGDBHALLMARK_FP_TN")  Click here for additional data file
Genes (7): SLCO1A2, COL1A1, ARHGDIG, CXCL14, INHBA, F2RL2, POSTN

Column: can-22-3113_suppl.data_1_suppsd1.xlsx-TP_TN-gene
Genes (307): CFAP45, CCL18, AZGP1, BUB1, CLNK, CCR4, COL10A1, CENPI, ADAMDEC1, PCDHGA5, LCNL1, FOXA3, SRPX, ITGA11, GBP5, ARHGDIG, C1QTNF9B, FPR3, PLCH1, SPEF1, FSTL4, FOXJ1, COL5A1, GPR88, FEV, ABTB3, SLC12A5, C19orf33, H2AC11, CEP55, ADAMTS12, ROBO2, MELK, YBX2, DLGAP1, NCAPG, FOXS1, FMOD, CILP2, HS6ST3, GAS2L3, TLCD3A, OASL, GREM1, DKK2, SPTSSB, F2R, PCDHB2, SPRY3, SLC7A4, LILRB4, IL7R, COL1A1, H4C8, MYOC, HOXB6, MPPED1, CHST8, CA2, GPNMB, CDK1, MT1G, GP2, IGSF1, BMP7, TMEM200A, VCAN, SMC4, E2F7, LFNG, ADAMTS2, FYB1, ASPN, MDH1B, ADAM12, CERKL, ITGA4, COL1A2, TTLL2, SPP1, KIF18B, PEBP4, GABRQ, ANLN, NUSAP1, UBE2C, INHBA, CRACD, CCDC60, SLIT1, PROK1, TMEM132D, GALNT9, EXO1, FN1, AKAP19, MSR1, GRIN3A, TFEC, VILL, SFRP4, KRT80, PI15, CD84, COL9A3, CD163, NUF2, ISX, TRIM31, ITGBL1, THBS4, KCNK15, LEFTY2, PLA2G2D, SLC43A1, SPARC, ST6GALNAC1, KCNH6, KNL1, CDC20, MATN3, ERO1B, RPH3AL, PCDHB11, DLGAP2, SPAG1, BMP6, DEPDC1, PLXDC1, KIF4A, ESCO2, COMP, ODAD1, SEC14L5, GJB1, SH2D1A, FCGR1A, CLEC5A, CHRM1, COL8A1, CNTNAP3, ASPM, GEMIN4, LYZ, FCGR3A, ARC, CLSPN, FAM86B1, ANO7, CST2, NECTIN3, WNT5A, RBFOX3, RNLS, CXCL10, KCNN4, SFRP2, ZMYND10, ERICH5, CTHRC1, CDC42EP5, CDHR3, SSTR1, CENPE, THBS2, PTPRN2, CCDC160, OPRK1, GPR158, JPH4, CRACR2A, DNAAF3, SRD5A2, LRRC10B, MMP11, GJC3, FOXL2, CENPF, CRIP3, CKAP2L, FMO5, C2orf72, TOP2A, ANPEP, TMEM158, DLGAP5, CLEC7A, COL26A1, HECW2, CBX2, APOE, STK32A, SACK1D, POLQ, PCDHB10, SHCBP1, SH3RF2, ESPL1, CEL, NBL1, EDN3, NEK2, HRH3, GTSE1, CXCR2, LAMP3, RDH16, CENPA, MT3, CD40LG, MYBL2, CDCA2, KIF23, PLPPR4, IL2RA, CXXC4, LGI3, MUC2, EOMES, TRMT9B, PRR16, PTK6, LIX1, GPR37, POSTN, GPER1, PBK, POU5F1, MMP28, FNDC1, MALL, OVGP1, MT1E, GLYATL1, SGO1, CPZ, HMMR, FAP, CFAP276, AK5, KLHL6, SEMA4G, FCN2, HMCN1, KIF15, MSLN, COL5A2, TUBB3, ADRA2C, TMEM220, NTRK3, TLR8, CPM, MYBPC1, RRM2, CKB, SDC2, NALCN, SEMA6A, H2AC7, CPNE6, LRAT, EPHB6, CPE, C1QTNF3, CXCL9, OLR1, HNF1B, TNFSF8, SQLE, EDA2R, CELF5, MCM10, PPARGC1A, RASD1, FFAR2, CFAP54, DEPDC1B, FSIP1, TMEM130, COL23A1, SULF1, HYDIN, TINCR, FMO3, NOX4, CCNO, H2BC26, KIF14, CHRNA2, APLNR, PHYHD1, LRRN1, CA14, RTN4RL1, KIF20A, PTPRC, COL3A1, PAX2, TPX2, CBFA2T3, MUCL1, E2F8, MT1F, F2RL2, TMEM121B, PCDHB8

Column: can-22-3113_suppl.data_1_suppsd1.xlsx-FP_TN-gene
Genes (26): COMP, NLGN4X, POSTN, SFRP4, SLC7A4, TMEM130, PHYHD1, ASPN, SLCO1A2, COL10A1, THBS4, CST2, FGF14, INHBA, ADAMTS2, ITGBL1, SLITRK4, ARHGDIG, PTPRR, COL1A1, F2RL2, CXCL14, THBS2, NOX4, STMN2, CTHRC1

Column: can-22-3113_suppl_data_2_suppsd-2a.xlsx-Gleason_HL_overlap_TP_TN-ZNF663P
Caption: Contains 1. significantly differentially expressed genes between samples with high and low gleason grade ("Gleason_high_low"), 2. the pathway overrepresentations for these genes ("MSigDB_Gleason_HL", "Reactome_Gleason_HL"), 3. the overlapping genes between "Gleason_high_low" and "TP TN" from Suppl. Data 1 ("Gleason_HL_overlap TP_TN"), 4. the pathway overrepresentations for genes from (3) ("reactome_GLHL_TP_TN", "MSigDB_GLHL_TP_TN")  Click here for additional data file
Genes (70): NOX4, AKAP19, NUF2, CENPA, SLC7A4, MT1G, DLGAP1, FMOD, SRPX, EDN3, BMP7, AK5, CDC20, GTSE1, KIF14, ESPL1, UBE2C, MT1E, SRD5A2, FOXS1, CST2, F2RL2, PEBP4, CPNE6, TPX2, PHYHD1, CENPF, SH3RF2, MUC2, NEK2, COL10A1, POLQ, ASPN, CEP55, KCNH6, CDC42EP5, COMP, IGSF1, JPH4, LIX1, DLGAP5, PROK1, CCDC60, PI15, HNF1B, MYBL2, CA14, CTHRC1, CRACR2A, MT1F, INHBA, GABRQ, LRAT, ARHGDIG, KIF15, PPARGC1A, ANPEP, FEV, RBFOX3, KIF18B, ST6GALNAC1, KIF4A, NCAPG, SFRP4, NTRK3, KCNN4, CDK1, ITGBL1, CBX2, LGI3
